Paper: PMC3808538
Gene lists read by software from the paper's tables and supplementary files (Rummagene). Names were converted to human gene symbols, whatever the organism studied; row order is not kept.

Column: pone.0078480.s003.xlsx-Sheet_1-Table_S3_Novel_gene_markers_for_GM_and_WM
Caption: criteria reduced the number of genes differentially expressed in GM from 1,218 to 145 (**Table S3**)  Novel gene markers for GM and WM. (XLSX)  Click here for additional data file
Genes (194): ADAMTS14, ADAMTS4, ADM, ANGPTL2, ATF3, ATP10B, ATP2B2, ATP2B3, ATRNL1, B4GALT6, C11orf87, C1QL3, C3orf80, CA14, CA7, CABLES1, CACNA1I, CACNB2, CACNG3, CACNG8, CADPS2, CAMK1G, CBLN2, CBLN4, CCKBR, CD44, CDH18, CDK5R2, CELF3, CHD5, CHI3L2, CHRM1, CHRNB2, CLDN15, CLMN, CNTN4, COL26A1, CPNE4, CPNE9, CRACDL, CREG2, CSF1, CTXN3, CYP4X1, DAO, DAPK2, DNAH17, EGR3, ELAVL2, ELAVL4, ELMOD1, EMX1, EPHX4, FAM153A, FAM163B, FCGBP, FGF12, FGF13, FLNC, FRMD4B, GABRA1, GABRA5, GABRB2, GABRG2, GALNT6, GALNT9, GDA, GJB6, GLS2, GPD1, GREM1, HAPLN4, HOMER1, HPN, HRH3, HS6ST3, HSPA6, HTR2A, ICAM5, IP6K3, IQSEC3, ITPR1, KCNA1, KCNC1, KCNC2, KCNH8, KCNQ5, KCNS1, KCNT1, KCNV1, KEL, KIAA1549L, KIAA1755, KMT5C, LGR5, LLGL2, LRP2, LTF, MAL2, MAP7D2, MGAT5B, MVB12B, MYO1E, MYT1L, NCEH1, NEFH, NELL1, NEUROD2, NEUROD6, NGB, NGFR, NMB, NSG1, OLFM3, PARM1, PCDH8, PCSK1, PCSK2, PGM2L1, PIEZO2, PIRT, PLCB1, PRIMA1, PRKCG, PRMT8, PRR5L, PTER, PTK6, PTPN5, PTPRH, PTPRT, RAB3C, RALYL, RASGRP3, RBFOX1, RGS1, RGS7BP, RRAD, RXFP1, SCN1A, SCN2A, SCN3B, SCN4B, SCRT1, SERPINE1, SFRP1, SGK2, SH2D5, SH3TC2, SHISAL1, SHROOM4, SLC11A1, SLC12A5, SLC16A3, SLC2A13, SLC30A3, SLC4A10, SLC6A17, SLC6A7, SLITRK4, SOCS3, SPSB1, SPTSSB, SRRM4, ST6GALNAC5, ST8SIA3, STAT4, STEAP2, SYT13, SYT2, SYT4, SYT7, TAC1, TAFA1, TAFA2, TBC1D2, TBR1, TESPA1, TIAM2, TMC7, TMCC3, TNC, TNNT1, TNNT2, TSPAN8, TYMS, UBE2QL1, UNC13A, UNC13D, USH1C, WIF1, WNT10B, ZMAT4, ZNF385B

Column: pone.0078480.s001.xlsx-Sheet1-Table_S1_Full_list_of_significant_DEGs_between_GM_and_WM
Caption: included 1,218 that were up-regulated in GM and 434 that were up-regulated in WM (**Table S1**)  Full list of significant DEGs between GM and WM. (XLSX)  Click here for additional data file
Genes (1398): ABCA2, ABCC12, ABCC8, ABCD2, ABCG4, ABHD8, ABL1, ABRACL, ACBD7, ACHE, ACSL1, ACSL6, ACSS2, ACTL6B, ACTR3B, ACVR1B, ADAM11, ADAM22, ADAM23, ADAMTS14, ADAMTS18, ADAMTS4, ADARB1, ADARB2, ADCYAP1, ADD2, ADGRA1, ADGRB1, ADGRB3, ADGRL2, ADIPOR2, ADM, ADORA2B, ADRA1B, ADRA2B, ADRB1, AFF3, AFMID, AGAP2, AIFM3, AKAP12, AMER3, AMIGO1, AMOTL2, AMPH, ANGPTL2, ANK1, ANKRD13A, ANKRD24, ANKRD29, ANKRD33B, ANKRD65, ANLN, ANO3, ANO5, ANP32B, ANXA1, AP3B2, APBA1, APLNR, AQP1, ARHGAP1, ARHGAP22, ARHGAP23, ARHGAP26, ARHGAP29, ARHGAP32, ARHGEF1, ARHGEF25, ARHGEF37, ARHGEF9, ARK2C, ARL4A, ARL4C, ARL4D, ARPP21, ARRDC2, ARRDC4, ASAH2B, ASB2, ASIC2, ASPA, ASPHD2, ASTN1, ATCAY, ATF3, ATP10B, ATP11A, ATP2B1, ATP2B2, ATP2B3, ATP6V1A, ATP6V1B2, ATP6V1C1, ATP8A2, ATRNL1, B3GALNT1, B4GALNT1, B4GALT6, BAG4, BASP1, BCL11A, BCL11B, BEGAIN, BEND6, BEX5, BMAL2, BMPER, BMPR2, BOK, BRINP2, BRWD1, BSN, C11orf24, C11orf87, C19orf81, C1QB, C1QL3, C1orf115, C1orf198, C1orf21, C2CD4C, C2CD5, C2orf80, C3orf80, CA10, CA14, CA4, CA7, CABLES1, CABP1, CACNA1A, CACNA1B, CACNA1C, CACNA1E, CACNA1G, CACNA1I, CACNA2D1, CACNA2D3, CACNB1, CACNB2, CACNB3, CACNB4, CACNG2, CACNG3, CACNG8, CADM2, CADM3, CADPS, CADPS2, CALB1, CALY, CAMK1D, CAMK1G, CAMK2A, CAMK2B, CAMK2G, CAMK2N2, CAMKK1, CAMKV, CAMSAP3, CAMTA1, CAP2, CAPN3, CAPZA2, CARMIL1, CARNS1, CARTPT, CASKIN1, CAVIN1, CBLN2, CBLN4, CBR1, CCDC184, CCDC3, CCDC34, CCK, CCKBR, CCN1, CCND2, CCNO, CD14, CD22, CD44, CD55, CD82, CD83, CD9, CDC20, CDC42EP1, CDC42EP2, CDH10, CDH18, CDH19, CDH22, CDH9, CDK14, CDK18, CDK5R1, CDK5R2, CDKN1C, CDO1, CDR2L, CDS1, CDYL2, CECR2, CELF2, CELF3, CELF4, CELF5, CEND1, CERS2, CERS6, CFAP45, CHAC1, CHD5, CHGA, CHGB, CHI3L2, CHML, CHRD, CHRDL1, CHRM1, CHRM3, CHRNA7, CHRNB2, CHST3, CISD1, CIT, CITED2, CLASRP, CLDN11, CLDN12, CLDN15, CLEC2L, CLGN, CLIC2, CLMN, CLN8, CLSTN2, CLSTN3, CLVS2, CMTM5, CNIH2, CNIH3, CNKSR2, CNKSR3, CNNM1, CNR1, CNRIP1, CNST, CNTN2, CNTN3, CNTN4, CNTN5, CNTN6, CNTNAP1, CNTNAP2, CNTNAP4, COBLL1, COL12A1, COL19A1, COL23A1, COL24A1, COL26A1, COL4A5, COL5A2, COL9A2, CORO6, CPAMD8, CPEB3, CPLX2, CPNE2, CPNE4, CPNE5, CPNE7, CPNE8, CPNE9, CRABP1, CRACDL, CREG2, CRH, CRMP1, CRTC3, CRYAB, CRYM, CSDC2, CSF1, CSMD1, CSMD3, CSRNP3, CTNNA2, CTNNA3, CTXN1, CTXN2, CTXN3, CUEDC1, CUX2, CX3CL1, CXCL14, CYB561, CYB5R2, CYCS, CYFIP2, CYP1B1, CYP27A1, CYP46A1, CYP4X1, CYRIA, CYTH1, DACH2, DAGLA, DAO, DAPK2, DBN1, DBNDD1, DCAF6, DCC, DCN, DDAH1, DDR1, DDX25, DENND5B, DGKB, DGKD, DGKE, DGKZ, DHCR24, DHCR7, DIO2, DIP2B, DIRAS1, DIRAS2, DIXDC1, DLD, DLG3, DLGAP1, DLGAP2, DLX1, DMRTA2, DMRTC1, DMRTC1B, DMTN, DMXL2, DNAH17, DNAJB14, DNM1, DNM2, DOCK10, DOCK5, DOHH, DOK6, DOT1L, DPY19L2, DRD1, DRP2, DSP, DTX4, DYNLT3, DYSF, DZIP1, E2F3, EEF1A2, EEIG1, EEIG2, EEPD1, EFHD1, EFHD2, EFNA1, EFNA3, EFNA5, EFNB3, EFR3A, EFS, EGR3, EHD1, EIF4E1B, EIF5A2, ELAPOR2, ELAVL2, ELAVL4, ELFN2, ELK1, ELMOD1, ELN, ELOVL1, ELOVL4, EML2, EML6, EMX1, ENC1, ENPP5, ENPP6, ENTREP2, EPB41L4B, EPDR1, EPHA4, EPHA5, EPHA7, EPHB1, EPHB6, EPHX4, EPOP, ERBB3, ERC2, ERF, ERICH3, ESYT3, ETS2, ETV1, EXTL1, EXTL2, FA2H, FAAH, FABP3, FADS1, FADS6, FAM107B, FAM110B, FAM124A, FAM153A, FAM163B, FAM171B, FAM222A, FAM234A, FAM234B, FAM3C, FAM43B, FAM81A, FAXC, FBLL1, FBLN7, FBXL16, FBXL2, FBXO33, FBXO34, FBXO7, FBXW7, FCGBP, FCHO1, FFAR3, FGD6, FGF12, FGF13, FGF9, FGFR2, FHL2, FHOD3, FLNC, FLRT2, FLRT3, FMN1, FMN2, FMNL1, FNDC10, FNDC5, FOCAD, FOLH1, FOS, FOXG1, FRAS1, FREM3, FRMD4B, FRMPD4, FSTL4, FSTL5, FUT1, FZD3, FZD5, GAB2, GABBR2, GABRA1, GABRA2, GABRA3, GABRA4, GABRA5, GABRB2, GABRB3, GABRD, GABRG1, GABRG2, GABRG3, GAD1, GAD2, GAL3ST1, GALNT15, GALNT16, GALNT17, GALNT6, GALNT9, GAP43, GDA, GDAP1, GFOD1, GFRA2, GHITM, GIPR, GJB2, GJB6, GJC2, GJD2, GLB1L3, GLDN, GLIPR2, GLRA3, GLRB, GLS, GLS2, GLT1D1, GLTP, GNB5, GNG2, GOLGA7B, GOT1, GPC5, GPD1, GPIHBP1, GPR153, GPR158, GPR162, GPR176, GPR37, GPR83, GPRIN1, GRAMD1B, GRAMD1C, GRB14, GREM1, GREM2, GRHL1, GRHPR, GRIA1, GRIA2, GRIK2, GRIN2A, GRM1, GRM2, GRM5, GUCY1A2, GUCY1B1, GULP1, H6PD, HAPLN4, HCN1, HDAC11, HECW1, HES5, HIP1, HIPK4, HK1, HK2, HLF, HMGCLL1, HMOX1, HOMER1, HOOK1, HOPX, HPCA, HPCAL4, HPN, HPRT1, HRH1, HRH3, HS3ST2, HS3ST4, HS6ST2, HS6ST3, HSPA1A, HSPA1B, HSPA2, HSPA4L, HSPA6, HTR1A, HTR2A, HTR3B, HTR5A, HUNK, HYCC2, ICA1, ICAM5, ICOSLG, IFIT3, IGLON5, IGSF21, IGSF3, INA, INPP5F, INPP5J, INSM2, IP6K3, IPCEF1, IPO13, IQSEC3, ISLR, ISLR2, ITM2A, ITPKA, ITPR1, JAKMIP1, JAM3, JPH3, JPT1, JUP, KALRN, KCNA1, KCNA3, KCNA4, KCNAB2, KCNB1, KCNC1, KCNC2, KCNC3, KCNC4, KCND2, KCNF1, KCNH1, KCNH3, KCNH4, KCNH8, KCNIP2, KCNIP4, KCNJ3, KCNJ4, KCNJ6, KCNK3, KCNK9, KCNN1, KCNQ3, KCNQ5, KCNS1, KCNS2, KCNT1, KCNT2, KCNV1, KCTD1, KCTD16, KEL, KIAA0319, KIAA1217, KIAA1549, KIAA1549L, KIAA1671, KIAA1755, KIF13B, KIFC2, KITLG, KLF12, KLF13, KLF5, KLHL29, KMT5C, KNDC1, KRAS, KRT17, KRT222, KSR2, L1CAM, LACC1, LAMB1, LAMP1, LAMP5, LAYN, LDB2, LDB3, LDLRAP1, LGALS3BP, LGALSL, LGI1, LGR5, LHFPL4, LHX2, LHX6, LIMK1, LIN7A, LINGO1, LIPA, LIPE, LITAF, LLGL1, LLGL2, LMBRD2, LMNA, LMO3, LMO4, LMO7, LMTK3, LNX1, LONRF2, LPCAT4, LRATD1, LRFN2, LRP2, LRP3, LRP8, LRRC73, LRRC8D, LRRFIP1, LRRK2, LRRN3, LRRTM4, LSM11, LSS, LTF, LUZP1, LY6H, LYPD6, LYSMD2, LZTFL1, LZTS1, LZTS2, MAFK, MAG, MAGEE1, MAL, MAL2, MAN2A2, MAOA, MAP2, MAP3K11, MAP3K9, MAP6D1, MAP7D2, MAP9, MAPK11, MARCHF4, MARCKSL1, MARK1, MAST1, MATK, MCF2, MCF2L2, MCHR1, MCTP1, MDGA2, MDH1, ME3, MEF2C, MEGF10, MEIS3, MEPE, MGAT5B, MICAL2, MICU3, MID1IP1, MLLT11, MMP16, MOAP1, MOG, MPPED1, MPPED2, MRAP2, MRTFB, MTCL2, MTPN, MTUS1, MTUS2, MVB12B, MYADML2, MYH10, MYH14, MYO15A, MYO1B, MYO1D, MYO1E, MYRF, MYT1L, MZT1, N4BP3, NACAD, NALF1, NAP1L2, NAP1L3, NAP1L5, NAPB, NCEH1, NCKAP1, NCR3LG1, NCS1, NDST3, NDUFA5, NDUFAF4, NECAB2, NEFH, NEFL, NEFM, NEGR1, NELL1, NELL2, NENF, NEO1, NETO1, NETO2, NEUROD1, NEUROD2, NEUROD6, NEXMIF, NGB, NGEF, NGFR, NHS, NHSL3, NINJ2, NIPAL2, NIPAL3, NKRF, NKX6-2, NMB, NME5, NMNAT2, NOL4, NOS2, NPAS1, NPAS2, NPC1, NPC2, NPM2, NPTN, NPTX1, NPY1R, NR2E1, NRBP2, NRCAM, NRG1, NRG3, NRIP3, NRN1, NRSN1, NRXN1, NRXN3, NSF, NSG1, NSG2, NT5DC3, NTN4, NUDT1, NUDT10, NUDT11, NUDT4, NWD2, NXPH1, NXPH2, NYAP1, ODAD1, OGDHL, OLA1, OLFM2, OLFM3, ONECUT2, OPALIN, OPCML, OPN3, OPRK1, OPRL1, OSBPL10, OTOGL, OXCT1, OXR1, P2RX7, PABPC1L2A, PABPC1L2B, PACC1, PACRG, PACSIN1, PACSIN3, PAK1, PAK3, PAK5, PAM, PANX2, PAQR4, PARM1, PARP8, PARVA, PCDH19, PCDH20, PCDH7, PCDH8, PCLO, PCP4, PCP4L1, PCSK1, PCSK1N, PCSK2, PCSK6, PDE2A, PDE3B, PDE4A, PDE6B, PDE7B, PDIA4, PDP1, PDXP, PDZRN3, PFKM, PGM2L1, PHLDA3, PHLDB1, PHYHIP, PI16, PIANP, PID1, PIDD1, PIEZO2, PIGT, PIK3C2B, PIK3R3, PIRT, PITPNM1, PITPNM2, PITPNM3, PKIA, PKNOX2, PLCB1, PLCB4, PLCH1, PLCXD2, PLCXD3, PLD1, PLEKHH1, PLIN2, PLIN3, PLK2, PLLP, PLPP2, PLPPR3, PLPPR4, PLPPR5, PLXDC1, PLXNA2, PLXNA3, PLXNA4, PLXNB3, PMP22, PNCK, PNMA2, PNMA3, PNMA8A, PNMA8B, POU3F1, PPARGC1A, PPARGC1B, PPFIA3, PPFIA4, PPL, PPM1L, PPP1R14A, PPP1R14C, PPP3CB, PPP3R1, PPP4R4, PRICKLE1, PRIMA1, PRKAA2, PRKAG2, PRKAR1B, PRKAR2B, PRKCB, PRKCE, PRKCG, PRMT8, PROX1, PRR18, PRR5L, PRRG3, PRSS3, PSD, PSEN1, PSRC1, PTER, PTK2B, PTK6, PTPN14, PTPN3, PTPN4, PTPN5, PTPRH, PTPRN, PTPRN2, PTPRR, PTPRT, PVALB, PWP2, QPCT, R3HDM1, RAB11FIP5, RAB26, RAB27B, RAB37, RAB3A, RAB3B, RAB3C, RAB42, RAB6B, RAB9B, RALYL, RANBP3L, RAP1GAP2, RAPGEFL1, RAPH1, RARB, RASAL2, RASD2, RASGRP3, RASL10A, RASL10B, RASL11B, RASSF2, RB1CC1, RBFOX1, RBFOX3, RBM24, RBP4, RBP7, REEP1, REEP2, RELL2, RERG, RET, RFK, RFPL2, RGS1, RGS14, RGS4, RGS5, RGS6, RGS7, RGS7BP, RHBDL1, RHEBL1, RHOBTB2, RHOG, RHOJ, RHOU, RIMBP2, RIMKLA, RIMS1, RIMS2, RIMS3, RIMS4, RIT2, RLBP1, RNASE1, RND1, RNF125, RNF128, RNF130, RNF150, RNF175, RNF208, RNF6, RNH1, ROBO2, ROCK2, RORB, RPH3A, RPS6KA1, RPS6KA3, RPS6KA6, RRAD, RSPO2, RTKN, RTN2, RTN4R, RTN4RL1, RTN4RL2, RUNX1T1, RXFP1, RYR2, S1PR5, SAMD5, SATB2, SBK1, SCAI, SCAMP1, SCG3, SCN1A, SCN2A, SCN2B, SCN3A, SCN3B, SCN4B, SCN8A, SCRT1, SDR16C5, SEC14L5, SEL1L3, SELL, SEMA3B, SEMA4C, SEMA4D, SEMA6B, SEPTIN3, SEPTIN6, SERPINA3, SERPINA5, SERPINE1, SERPINF1, SERTM1, SESN3, SEZ6L, SFRP1, SGK1, SGK2, SGPP2, SGTB, SH2D5, SH3BGRL2, SH3GL2, SH3PXD2B, SH3TC2, SHANK2, SHISA6, SHISA9, SHISAL1, SHROOM1, SHROOM4, SIDT1, SLC11A1, SLC12A5, SLC16A14, SLC16A3, SLC17A6, SLC17A7, SLC1A1, SLC1A2, SLC1A4, SLC1A6, SLC22A15, SLC22A23, SLC25A12, SLC25A13, SLC25A22, SLC29A4, SLC2A13, SLC30A1, SLC30A3, SLC31A2, SLC32A1, SLC35B2, SLC35F1, SLC38A12, SLC39A10, SLC41A2, SLC44A1, SLC45A4, SLC47A2, SLC4A10, SLC4A3, SLC4A4, SLC4A9, SLC5A11, SLC60A1, SLC6A11, SLC6A17, SLC6A7, SLC6A9, SLC7A8, SLC8A1, SLC8A2, SLC9A5, SLC9A6, SLCO3A1, SLF1, SLIT2, SLITRK2, SLITRK3, SLITRK4, SLITRK5, SMAD3, SMIM45, SMS, SMYD2, SNAP91, SNCB, SNCG, SNPH, SNRK, SNTG1, SNX10, SNX32, SOCS3, SORBS2, SORCS1, SORCS2, SORCS3, SOSTDC1, SOWAHB, SOX10, SOX5, SOX8, SPATA13, SPATS2, SPHKAP, SPINT2, SPP1, SPSB1, SPTBN2, SPTBN4, SPTLC2, SPTSSB, SQLE, SRRM3, SRRM4, SRSF12, SSTR3, SSX2IP, ST18, ST3GAL4, ST6GALNAC5, ST8SIA3, STAC2, STAMBPL1, STAR, STAT4, STAU2, STC1, STEAP2, STK17B, STK38L, STMN2, STMN3, STMN4, STRBP, STS, STX1A, STX1B, STXBP5, STXBP5L, STYK1, SUB1, SULT4A1, SUN2, SV2B, SV2C, SVOP, SYBU, SYN2, SYNGAP1, SYNGR2, SYNGR3, SYNJ1, SYNJ2, SYNPO, SYNPR, SYT1, SYT12, SYT13, SYT15, SYT16, SYT2, SYT3, SYT4, SYT5, SYT7, TAC1, TAFA1, TAFA2, TAGLN3, TALDO1, TBC1D2, TBC1D30, TBC1D4, TBC1D9, TBR1, TCP11L2, TENM1, TENM2, TESC, TESPA1, TF, TFEB, TFR2, TGFA, THRB, THY1, TIAM2, TIPE1, TIPE3, TJAP1, TJP2, TK1, TLCD3B, TLE4, TLK1, TMC6, TMC7, TMCC3, TMEM125, TMEM130, TMEM144, TMEM14A, TMEM151A, TMEM151B, TMEM165, TMEM170B, TMEM196, TMEM235, TMEM266, TMEM268, TMEM35A, TMEM38A, TMEM98, TMPRSS5, TMTC1, TMTC2, TMTC4, TMX3, TNC, TNNT1, TNNT2, TOB2, TOX, TOX2, TPBG, TPPP3, TPRG1L, TRAFD1, TRANK1, TRHDE, TRIM37, TRIM59, TRIM62, TRNP1, TRPM2, TRPM6, TRUB1, TSHZ3, TSPAN13, TSPAN15, TSPAN7, TSPAN8, TSPOAP1, TSPYL1, TSPYL2, TTC33, TTC39A, TTC9, TTYH2, TUBA4A, TUBA8, TYMS, UBASH3B, UBE2K, UBE2QL1, UBE2T, UCHL1, UGP2, UGT8, UNC119, UNC13A, UNC13C, UNC13D, UNC5A, UNC5B, UNC5C, UNC5D, UNC80, USH1C, USP54, VAT1L, VAV3, VGF, VILL, VIPR1, VPS13A, VSNL1, VSTM2L, VWA1, WASF1, WASL, WDR17, WHRN, WIF1, WIPF1, WIPF3, WNT10B, WSCD2, XK, ZBTB18, ZC2HC1A, ZCCHC12, ZDBF2, ZDHHC21, ZDHHC23, ZDHHC9, ZFP36, ZFPM2, ZMAT4, ZNF25, ZNF280B, ZNF33B, ZNF385B, ZNF385D, ZNF488, ZNF503, ZNF536, ZNF697, ZNF804A

Column: pone.0078480.nxml--Unnamed_0
Caption: markers for GM and established oligodendrocyte markers were used as surrogate markers for WM (**Table 3**)  Cell type markersEnsembl IDENSG00000104725ENSG00000022355ENSG00000067715ENSG00000124140ENSG00000185518ENSG00000132639ENSG00000075043ENSG00000100146ENSG00000198835ENSG00000204655ENSG00000105695ENSG00000172005ENSG00000128242ENSG00000174607ENSG00000173546ENSG00000134853ENSG00000168314
Genes (17): CSPG4, GABRA1, GAL3ST1, GJC2, KCNQ2, MAG, MAL, MOBP, MOG, NEFL, PDGFRA, SLC12A5, SNAP25, SOX10, SV2B, SYT1, UGT8

Column: pone.0078480.nxml--Unnamed_7
Genes (20): ATP6V1H, C1QL3, CAMK2A, DCAF7, EIF3F, FLNB, GABRB2, GALNT9, KCNC1, KCNK12, KIFAP3, MECP2, OLFM3, PAK2, RAB27B, RGS4, RIMS3, SEZ6L2, SUPT5H, ZDHHC3

Column: pone.0078480.nxml--Unnamed_8
Genes (16): CSPG4, GABRA1, GAL3ST1, GJC2, KCNQ2, MAG, MAL, MOBP, MOG, PDGFRA, SLC12A5, SNAP25, SOX10, SV2B, SYT1, UGT8

Column: pone.0078480.s002.xlsx-Sheet1-Table_S2_Full_list_of_significant_DEIs_between_GM_and_WM
Caption: and WM (q-value<0.05), including 681 isoforms up-regulated in GM and 201 up-regulated in WM (**Table S2**)  Full list of significant DEIs between GM and WM. (XLSX)  Click here for additional data file
Genes (718): AAK1, ABCA2, ABCD2, ABCG4, ABHD8, ACBD7, ACTR3B, ADAM11, ADAM23, ADAMTS1, ADAMTS4, ADCY1, ADD2, ADGRA1, ADGRB1, ADRA1B, ADRA2B, ADRB1, AMER3, AMIGO1, AMPH, ANKRD18B, ANKRD33B, ANKRD65, ANLN, APLNR, APOLD1, ARHGAP1, ARHGAP23, ARHGAP26, ARHGAP32, ARHGEF25, ARHGEF9, ARL4C, ARL4D, ARL6, ARPP21, ASAH2B, ASPA, ASTN1, ATCAY, ATF3, ATP2A2, ATP2B1, ATP2B2, ATP2B3, ATP6V1A, ATP6V1B2, ATP6V1C1, ATP6V1H, ATP8A2, ATRNL1, BASP1, BBS9, BCL11A, BEND6, BEX5, BMPR2, BSN, C11orf87, C19orf81, C1QL3, C1orf115, C1orf198, C1orf21, C2orf80, CA10, CA7, CABP1, CACNA1A, CACNA1E, CACNA1I, CACNB1, CACNB4, CACNG2, CACNG8, CADM3, CADPS, CADPS2, CALB1, CALY, CAMK1G, CAMK2A, CAMK2N2, CAMKV, CAPN3, CARNS1, CASQ1, CAVIN1, CBLN2, CBR1, CCDC3, CCK, CCKBR, CCND2, CD22, CD9, CDC42EP1, CDC42EP2, CDC42EP3, CDH18, CDH2, CDK14, CDK5R1, CDK5R2, CDKN1C, CDR2L, CDS1, CDYL2, CELF2, CELF4, CELF5, CEP97, CHD5, CHGA, CHML, CHRM1, CHST6, CHSY3, CIT, CLDN11, CLEC2L, CLMN, CLN8, CLSTN2, CLSTN3, CMTM5, CNIH2, CNKSR2, CNNM1, CNRIP1, CNST, CNTN1, CNTN2, CNTN3, CNTN6, CNTNAP1, CNTNAP4, COL19A1, COL4A5, COL9A2, COPG2, CPNE2, CPNE4, CPNE9, CRABP1, CRMP1, CSDC2, CSF1, CSMD1, CSMD3, CTNNA2, CTNNA3, CTR9, CTXN1, CTXN2, CUX2, CXCL14, CYB561, CYP27A1, CYRIA, DACH2, DBNDD1, DCAF7, DGKI, DHCR24, DIO2, DIRAS1, DLD, DMRTC1, DMRTC1B, DMTN, DNM2, DOCK5, DRD1, DRP2, DYSF, DZIP1, EEIG1, EFHD2, EFNA1, EFR3A, EFS, EGR3, EIF3F, ELAVL4, ELN, ELOVL1, EML6, EMX1, ENC1, EPB41L4B, EPHA7, EPHB1, EPHB6, EPHX4, EPOP, ERBB3, ERC2, ERICH3, EXTL1, FA2H, FABP3, FADS6, FAM124A, FAM163B, FAM171B, FAM217B, FAM222A, FAM234A, FAM81A, FBLL1, FBXL16, FBXL17, FBXO41, FBXW7, FGF9, FGFR1OP2, FLNB, FLNC, FLRT2, FLRT3, FMN2, FMNL1, FNDC10, FOLH1, FOXG1, FRMD4B, FRMPD4, FSTL4, FUT1, GABBR2, GABRA1, GABRA4, GABRB1, GABRB2, GABRB3, GABRG3, GAD1, GAD2, GAL3ST1, GALNT17, GALNT6, GALNT9, GDA, GDAP1, GDAP1L1, GFRA2, GJB2, GJB6, GJD2, GLB1L3, GLDN, GLS, GLTP, GNG2, GOLGA7B, GOT1, GPC5, GPD1, GPD1L, GPIHBP1, GPR153, GPR162, GPR176, GPRASP1, GPRIN1, GRB14, GREM1, GRIA1, GRIA2, GRM1, GRM2, GSTM3, GUCY1A2, GUCY1B1, HAPLN4, HECW1, HIPK4, HOPX, HPCA, HPCAL4, HPRT1, HRH1, HRH3, HS3ST2, HS3ST4, HSPA1A, HSPA1B, HSPA2, HTR1A, HTR1E, HTR2A, HTR5A, HUNK, HYCC2, ICOSLG, INA, INPP5F, IP6K3, IPCEF1, IPO13, IQSEC3, ISLR2, ITPKA, ITPR1, JAKMIP1, KALRN, KCNA2, KCNAB1, KCNAB2, KCNB1, KCNC1, KCNC3, KCNC4, KCND2, KCNIP2, KCNJ3, KCNK12, KCNK3, KCNMA1, KCNN1, KCNQ2, KCNQ3, KCNQ5, KCNS1, KCTD1, KCTD16, KIAA1549L, KIF13B, KIFAP3, KIFC2, KLF12, KLF5, KLK6, KMT5C, KRAS, KRT222, KSR2, LACC1, LAMB1, LARP6, LGALS3BP, LGI1, LHFPL4, LIN7A, LIPA, LITAF, LLGL1, LMNA, LMO3, LMO4, LMTK3, LONRF2, LRATD1, LRFN2, LRFN5, LRP2, LRP3, LRRC73, LRRN3, LRRTM4, LSM11, LY6H, LZTFL1, LZTS2, MAG, MAL, MAL2, MAN1A1, MAOA, MAP2, MAP3K9, MAP6D1, MAP7D2, MAP9, MARCKSL1, MATK, MCHR1, MCTP1, ME1, MECP2, MEIS3, MGAT5B, MICU3, MIER1, MLLT11, MMD, MMP16, MOAP1, MOG, MOSPD2, MPPED1, MRAP2, MRTFB, MTPN, MVB12B, MYH10, MYO1D, MYO1E, MYRF, MYT1L, NACAD, NALF1, NAP1L3, NAP1L5, NAPB, NCALD, NCAM2, NCDN, NCEH1, NDUFA5, NDUFAF4, NEFH, NEFL, NEFM, NEGR1, NELL2, NETO1, NEUROD1, NEUROD2, NEXMIF, NGB, NHSL3, NIN, NINJ2, NIPAL2, NME5, NOS2, NPAS1, NPTN, NPTX1, NPY1R, NRCAM, NRN1, NRSN1, NSF, NSG2, NT5DC3, NUDT10, NUDT11, NUDT4B, NXPH2, NYAP1, OGDHL, OLFM3, ONECUT2, OPA1, PACC1, PAK1, PAK2, PAK6, PANX2, PAQR4, PAQR9, PCDH20, PCLO, PCP4, PCSK6, PDE2A, PDE3B, PDE4A, PDE6B, PDK3, PDXP, PGM2L1, PHACTR1, PHYHIP, PIANP, PID1, PIGT, PIK3R3, PIRT, PITPNM2, PLCB1, PLCXD2, PLD1, PLIN3, PLLP, PLPP2, PLPPR3, PLPPR4, PLXNA3, PLXNA4, PLXNB3, PNCK, PNMA3, PNMA6A, PNMA8A, PNMA8B, POPDC1, POU3F1, PPARGC1B, PPFIA3, PPFIA4, PPM1L, PPP1R14C, PPP3CB, PPP4R4, PRIMA1, PRKAA2, PRKAG2, PRKAR2B, PRKCB, PRKCG, PRR18, PRR5L, PSD, PSD3, PSMD12, PTEN, PTER, PTK2B, PTK6, PTPN4, PTPN5, PTPRN, PTPRR, PTPRT, PVALB, PWP2, RAB26, RAB27B, RAB3A, RAB3B, RAB9B, RANBP3L, RAPGEFL1, RASD2, RASL10A, RBFOX1, RBFOX3, RBP7, RC3H2, REEP2, RFX3, RGS4, RGS5, RHBDL1, RHOG, RIMBP2, RIMKLA, RIMS2, RIMS3, RIMS4, RND1, RNF130, RNF6, ROCK2, RORB, RPS6KA6, RTN1, RTN2, RTN4R, RXFP1, RYR2, S1PR5, SAMD5, SATB1, SCG3, SCN2A, SCN2B, SCN3A, SCN3B, SCN4B, SCN8A, SCRT1, SEMA3B, SEMA4C, SEMA4D, SEPTIN6, SERPINF1, SESN3, SEZ6L2, SFRP1, SGK1, SH3GL2, SH3PXD2B, SHANK2, SHISA9, SHISAL1, SLC17A6, SLC17A7, SLC1A1, SLC25A22, SLC2A13, SLC30A1, SLC31A2, SLC35B2, SLC35F1, SLC39A4, SLC44A1, SLC45A3, SLC4A3, SLC4A4, SLC60A1, SLC6A11, SLC6A7, SLC8A2, SLF1, SLIT2, SLITRK4, SMS, SMYD2, SNAP91, SNCB, SNCG, SNPH, SNTB2, SNTG1, SNX10, SNX32, SORBS2, SORCS3, SOX8, SPHKAP, SPINT2, SPP1, SPTBN2, SPTSSB, SRRM3, SRRM4, SSTR3, SSX2IP, ST18, ST6GALNAC5, ST8SIA1, ST8SIA3, ST8SIA5, STAC2, STK17B, STK32C, STMN2, STMN3, STX1A, STXBP5, STXBP5L, SUB1, SULT4A1, SUPT5H, SV2B, SYBU, SYN2, SYNGAP1, SYNGR2, SYNGR3, SYNJ1, SYNPO, SYT1, SYT15, SYT16, SYT2, SYT7, TAFA2, TALDO1, TBC1D4, TBC1D9, TBR1, TCEAL6, TF, TFR2, THBS2, TIPE1, TIPE3, TJAP1, TJP2, TLCD3B, TLK1, TMC7, TMEM125, TMEM144, TMEM151B, TMEM170B, TMTC1, TMTC2, TNC, TNNT1, TPBG, TPM1, TPPP3, TRANK1, TRIM37, TRIM59, TRMT10A, TSPAN13, TSPAN15, TSPYL1, TTC39A, TTC9, TTYH2, TUBA4A, UBE2QL1, UBE2T, UNC13A, UNC13C, UNC5A, USH1C, VGF, VIP, VIPR1, VPS13A, VSNL1, VSTM2A, VSTM2L, VSTM5, WHRN, WIF1, WNT10B, XK, ZBTB18, ZDBF2, ZDHHC3, ZDHHC9, ZNF138, ZNF385D, ZNF503, ZNF536, ZNF697
